Paper: PMC10423750 (part 5 of 5)
Source: Rummagene, which extracts columns of genes from supplementary tables. Genes are given as human symbols even where the study used another organism, and not in the table's order.

Column: NIHMS1878882-supplement-7.xlsx-Sheet1-Unnamed_1
Caption: the expression of canonical marker genes and the enrichment of gene ontology-based biological processes (**Tables S2**)
Genes (1686): PAPPA, HLA-E, RASSF4, ZEB2, STK17B, TBXAS1, PLTP, TNNT1, C6, KLHL31, GABRB1, ITGB8, GYG2, SESN1, GRK3, ITGA7, BRCA1, MMRN1, SPC25, KYNU, KIF18B, IL1RAPL1, PDGFC, RAP1GAP2, HHATL, SNTA1, EPB41L5, MCTP1, GTF2IRD1, TNIP1, CLDN1, ACO1, CRISPLD2, GRK5, ARHGAP28, PLEKHA5, COLEC12, PKHD1L1, PDHX, GAB3, GCNT2, NEXN, GULP1, COQ8A, RALYL, THEMIS, PYGL, TRIM54, CTNNA3, COBL, ELMO1, ST6GALNAC5, DLC1, SPTBN1, BMP5, UQCRH, AKAP12, TPX2, CPVL, PRKD1, PPM1L, CDON, MAPK4, ASTN2, PPP1R13L, CASZ1, PALM2AKAP2, PLIN4, RNF207, ANTXR1, SMIM8, ABLIM2, MTARC1, HMGN3, HSD17B4, HCLS1, CENPK, RIMS1, TNFRSF21, ACOX1, GALNT17, PCED1B, BCAT1, SGCG, SRPX2, PRR5, MAML3, EYA1, RNF130, NHS, CA3, KIF20B, SYNPO, TIPARP, TTN, TC2N, APOD, ENPEP, RAB28, TPO, MACROD1, RBL1, CDH19, DGLUCY, PRDX6, STX3, VPS8, TEK, ADAMTS2, LAMC1, F13A1, SRL, ST3GAL6, SLK, ARHGAP44, MPP7, ASTN1, RGS6, FOXP2, NABP1, FLRT2, NCEH1, F8, ABLIM3, MRPS25, IGF1, STARD13, ETV1, RPL3L, EPHA4, PTPRF, DSE, C1QB, PEX5L, CLCN3, SCD, GHR, NCAPG, MSI2, CEP128, KLHL24, JPH2, ADRA1A, FHIP1A, NCOA3, SLC39A8, GPAT3, LRP2, ADGRE5, ST8SIA4, AMMECR1, PDE3A, ZNF331, AOPEP, DAB1, ADCY6, DRC11, NLGN1, CIDEA, BCL2L13, B4GALNT3, SLC19A3, PPFIBP1, BCKDHB, KLHL3, RASSF8, MEIS2, ANK2, RASGRF2, VAV3, SLFN12L, DGKG, TSPAN18, RBPMS, SOBP, AREG, CEACAM1, MCTP2, MTMR7, TNS1, DECR1, SLC25A33, PIK3CD, TANC1, PLEKHH2, SCN7A, SIK2, PARVA, TPM2, RTN4, HSPB7, TLN2, PTPRS, USP13, LPIN1, TMPO, GXYLT2, LMNA, RCOR3, IGFBP7, MYH6, ROR1, RGL1, SMC4, ODAD2, PAM, CFH, LMOD1, SLIT2, PPARA, ATAD1, SLC38A1, LYPLAL1, GUCY1A2, ZNF44, SEMA3A, CPA4, ITGA9, ZNF521, CHST9, DTNA, MYPN, PLEKHA7, SAMD4A, MAPKAPK2, SELENOP, CFD, SNCA, DPF3, ASPM, UBASH3B, C1S, FRAS1, SPRED1, LPL, LRP1, HSPA12A, ZNF536, FLT4, EMB, TSEN2, ADHFE1, ALPK3, CBLN2, PRR16, TRPM7, KALRN, ITGAM, GPM6B, PECR, RAPGEF1, NAF1, RNF149, C1orf21, LIMA1, MID1, SYTL2, PIP4K2A, COL3A1, DLGAP2, SLC38A6, CAP2, ACACB, LBH, WIPF1, CCDC3, PRC1, PLOD2, CALM2, COL1A2, COL23A1, HECW2, EPB41L4A, ACYP2, SLMAP, ROBO1, NIBAN1, CADM1, FAM111A, PSME4, KCNE1, CERS6, MLIP, CFI, ABCA5, GTSE1, P4HA1, ANXA6, PLA2G2A, NXN, THSD4, PARP4, XIRP2, YWHAG, GNG7, FABP4, MYOCD, ADGRL4, TMEM117, PLCB4, USP28, ADGRA3, NDUFA10, MAP4K3, GMDS, EZH2, ZFHX4, RCL1, SORCS1, ATP8A1, ARHGAP5, CYSTM1, PER1, IRAK3, MGST1, PTGIS, ENTPD1, IL13RA1, NFIX, FYB2, MINDY2, ACSF2, AIG1, DOCK2, MINDY4, CPA3, FANCI, ENAH, ARSB, KRT18, UAP1, EPAS1, C3, TRPS1, CD247, NFIL3, NDC80, PRKG1, CR1, MREG, ADAMTS12, PLD1, DOCK5, LARGE1, LRRK1, MRC1, IL17RA, PTGER3, PDLIM3, PDE4DIP, YAP1, ITGAV, MGLL, NKAIN3, AGPAT2, MYH11, DSP, STEAP4, IQSEC1, CNTFR, FRMD4A, PLSCR4, MPP3, NTN4, PXDNL, PRG4, SAMSN1, GAS2L3, ARHGAP10, KIAA1217, SPHKAP, CNTNAP3B, TNFRSF8, KCNQ1, ZNRF1, NEGR1, RBM24, CCDC102B, REEP1, RERG, TMEM178B, ABCA6, SMOC2, LPP, NALCN, MMS22L, MARCHF1, ARHGAP6, PRKAR2B, DMD, CAMK2B, CCN1, SLPI, KIRREL1, PDZD2, ANXA1, ENTREP2, SAT1, HIVEP3, ANO2, KAT6B, ATP13A3, FBXO32, USH2A, NRXN1, NUAK1, ACSS2, ABCA1, NOTCH3, TTC39C, SULF1, LRRC1, DCLK1, RHOH, ASAH1, SORT1, VIPR2, ITGA6, GLI3, MROH1, AGBL4, MAN1A1, LIN54, EML4, CFAP69, SH3RF2, RETREG1, VIM, DMXL2, CCNYL1, P2RY14, CCDC80, ATP10B, FRMD5, FZD4, MCF2L, SAMD12, ADAMTS9, ID4, IRS2, KCNIP2, MARCO, UBE2E2, SLC11A1, MGAT4C, SEMA6A, B2M, TCP11L2, SYNE2, KIF11, ATP9A, ATP1A2, SPECC1, ADAMTSL3, NDRG3, TRAK2, UPK1B, PTPRB, BSG, SNX2, RRAS2, APBB1IP, GSN, EDNRA, BMPR1B, NCAPG2, ALOX5, TSHZ2, CORIN, FOSL2, TACC1, IL1R1, ABCA8, STRBP, RAI14, ATP1A3, LCP1, TENM3, NAV1, EXOC6B, HMGB2, RHOQ, COL4A4, LRRC39, CYRIB, MVB12B, CSAD, MTX2, TMEM38B, NMD3, FRY, ST7, SEC14L1, NTN1, TMEM182, GARNL3, ABLIM1, RAMP3, ECT2, SLC8A1, AOX1, KIF13B, TMEM168, MET, XPR1, GPAM, ARL15, CD96, MECOM, CDC42SE2, NCKAP5, SMPD3, CHRM2, TCF7L2, NDRG4, NEK11, PLXNA4, ASPH, PNPLA3, TMEM65, SLC41A1, TGFBI, TRIQK, FBXL2, RBM20, MYO5B, MCAM, NBEA, PTPRG, ARNT2, GRB10, EPHB6, SPACA6, CELF2, LSAMP, CACHD1, FLNB, PODXL, SDK1, ABHD3, PPARGC1B, CXADR, KIT, TMEFF2, TBC1D1, DLG2, FN1, HMCN1, INPP4B, SLCO5A1, EZR, WASF3, SLC9A9, CCND3, SLC39A14, MARCHF3, RNF152, FAM153A, CTSB, ABCB1, MYH7B, ARHGEF10L, ZNF680, TGM1, CHKA, ELL2, NLGN4X, AP1B1, ANKRD1, CS, FGF1, SPTB, CPE, AFG3L2, SEMA5A, HDAC9, ZFPM2, PPP1R1C, VGLL3, MYO1B, PPP1R3A, OSBPL3, PC, MACROH2A2, GFPT2, PLCB1, APP, NHLRC2, ADIPOR2, NCKAP1L, NRG3, SLC4A4, STEAP2, CD36, APOLD1, CD163L1, RHOJ, TXNIP, PARD3B, SHANK2, VWA8, CTDSPL, CDIN1, CAST, NRXN3, RALGPS2, VCL, LATS2, ABCA9, NAALADL2, NPAS2, ZBTB43, SGCD, PPP1R12B, CCDC18, FIGN, TMEM258, C1R, MYO18A, ST6GAL1, ADGRL3, WT1, BLCAP, BZW2, CBR4, ITPK1, XYLT1, CIP2A, NRAP, RAB31, SIRPB2, CACNA2D1, LYVE1, BCL11A, SEMA3C, ATRNL1, KCTD8, COL4A5, CAMK2D, PIK3R1, MLYCD, PLCE1, LRIG1, SLC27A1, CDH13, FCGRT, CD9, RUNX1, LIMS1, DCLK2, MYLK3, CTIF, MRAS, TRARG1, MYH14, HACD1, SLCO2B1, ANXA5, EHBP1, KNL1, PFKFB3, HSD17B6, CHST11, SYT1, MCCC1, MS4A4A, EXOG, ANGPT1, TRDN, GLIS3, TXLNB, FCGR2A, GOLM1, KRT19, NCAM2, SLC22A23, PDE8B, FAM107A, CHST15, NFYC, HADHB, MEDAG, SNTG2, ABHD18, PRMT9, CPED1, FER, MACROD2, PRDM16, SLC16A12, ABHD5, CIT, BARD1, MTUS2, ADAP2, PRKAA2, GAB1, ENTREP1, GLI2, DKK3, MIS18BP1, FMN1, EYA2, CENPP, HOOK2, PARD3, ARHGAP22, CBLB, TNNI3, NRP2, ZNF208, TOX, RTN1, PTPRZ1, LHFPL6, ESR1, EPB41L2, MTSS1, KCNMB4, CCDC141, MSR1, B4GALT1, PTPRQ, ACO2, CECR2, SHISA6, ZFAND5, FHL2, AKAP6, SLC24A3, FOS, JOSD1, PCSK5, ECHDC1, ICA1, MAMDC2, PPP1R16B, FADS3, NRG2, CTNND2, CNOT12, C2CD5, PNPLA2, SEL1L3, SMAD7, MAGED1, ACTA2, TEC, BCL11B, ENOX1, SLA, NEBL, EFNA5, GOT1, L3MBTL4, DTWD2, CCSER1, NTM, DEPDC1B, EGFR, NSFL1C, GSE1, ATP1B1, HAS1, ATAD2, TRABD2B, ARHGAP32, KCNN2, PLCL2, RCAN2, UNC5C, BUB1B, TMEM135, RAPGEF4, MELK, OSMR, CEMIP2, SMPX, SLC16A7, PAG1, PDE4B, PPP2R5C, FAM20C, TMSB4X, MAP1B, HCK, PECAM1, CRADD, KLHL29, MTFR1, CDC42EP4, RAMP1, CYYR1, TBC1D14, H6PD, DCN, PCDH9, TFEC, STRN, KCND3, CADPS2, CPNE4, LMOD2, CFTR, NTRK3, RNF150, SLC20A1, MGP, SPARCL1, DOCK3, GPD1, RYR2, TLR2, TMEM132B, TOP2A, PPP1R13B, SH2D4A, TMEM131L, A2M, PCLO, APMAP, STAT5A, SLC7A6OS, FBXL17, ARHGAP15, SHANK3, TACC2, PLXDC2, MFSD11, ANO5, C2CD2, NTNG1, COX10, PLA2G5, TJP2, KIRREL3, RARB, CADPS, PPA1, STOX2, TPD52L1, ADIPOQ, ADAMTS3, TPRG1, ACTN1, DYNC1I1, DOCK4, ADGRB3, CNOT6L, PRKCQ, TLE1, AFDN, APOL6, HSDL2, COL4A3, ZNF710, COL4A1, B3GLCT, HK2, TMEM132C, IL18R1, PLPP1, OBSCN, NUDT4, ST3GAL1, PEBP4, RRM2, ENG, ABCC5, RGS3, ATXN7, PROX1, PACRG, RIN2, IGSF21, LYN, PLN, FGF12, LIPE, PLEKHG1, CAV2, MERTK, GPM6A, TFRC, PARP8, GPD1L, HPGDS, TTLL7, CAB39L, HIF3A, MPC1, STK33, SLC7A2, KAZN, PXDN, FAM227B, PDGFRB, GREB1L, SAMTOR, RIN3, ASAP2, STON2, GMPR, EPM2A, STK4, EFNB2, FRMPD4, ZBTB46, LGR4, UQCRC2, CMTM4, MS4A6A, SEMA3D, SH3D19, MKI67, BRINP2, SIPA1L2, RASGRP3, KLHL4, KIF15, SORBS2, PGM5, PBX3, BMP6, NNT, FOXO1, AASS, MTUS1, PDGFRA, AGL, ANKRD44, ADCY5, RILPL1, ACTN2, ACSS3, WDR49, ITPR1, SH3RF1, FGF13, DHX32, GYS1, BCHE, ELN, FAM107B, C21orf58, FYN, TACC3, SLC18A2, DIPK1A, ASB18, ITK, DPY19L2, PPP2R5A, ARHGAP42, SHTN1, SETBP1, CDKL5, GAS2, ELK3, ANK3, GNAI1, SLC16A10, THBS4, DHDDS, LIMCH1, HS6ST3, CD200, ARHGAP31, TSPAN5, NRCAM, GFOD1, GABRB2, TBX18, ELMOD3, SRGAP2B, CYB5A, VWC2, ST8SIA6, PHLDB2, FBXO40, CPEB3, PRKAG2, SEMA4B, ATP5F1C, NGF, DOCK10, DOCK11, VKORC1L1, SLC35F1, SEPTIN11, PKP2, CRPPA, TGFBR3, AGMO, CHRM3, CLIC4, ARHGEF26, ACER3, SLC25A36, NRIP1, EPS8, KIAA1671, SPOCK1, CFB, KCNMB2, SLCO2A1, MLF1, POR, KCNMA1, VWF, CD163, PDZRN4, CPEB4, ZNF91, CTSS, TM4SF1, FHL1, ATP8B4, STYXL2, SLC22A3, LMO7, RETSAT, COL5A1, CCNL1, EPB41L3, FRYL, PIK3AP1, CYBB, PRKCA, SYNE3, CLIC5, SRGN, PPP1R9A, RELN, ZFHX3, ANGPTL4, CABLES1, RTN3, SULF2, TOM1L2, ADAMTS15, NFASC, SLC16A1, PSMA1, PRKCH, WWC1, HTRA1, TMTC1, BCL6, TENM2, FGF9, ACLY, SDC2, VSIG4, CLEC2D, PTDSS1, PHC2, KCNT2, MICAL3, TRIM55, CLDN15, ATF3, SMAD6, TNS3, ESRRG, SLC8A3, AHI1, SKAP1, CDH11, PIEZO2, MAN1C1, MYH10, SLC38A2, DPP6, PIK3R3, KIF4A, DENND2A, COL6A2, TNNT2, FGD5, BICC1, TKT, NEK10, PRKN, HP, DAAM2, TECRL, CDHR3, HCN1, SYT4, ALDH1L1, TWIST2, TNXB, ADAM12, SCN5A, STARD7, ITLN1, PCOLCE2, SNRPN, SYTL3, NUSAP1, NEDD4L, EPB41, FBLN5, CDC14B, ADH1B, ACSL4, RNF144B, DISC1, TPM1, GATA4, SLC20A2, SYNDIG1, TMEM164, ABTB2, ARHGAP29, ZNF106, KANK4, ETS1, PITPNC1, EMC10, BMPR1A, ALOX15, GFPT1, GPI, MUC16, PCBD2, RBPJ, MAST4, ADAM23, SHISA9, TBC1D4, MAGI2, MICU3, PLIN1, CAT, THRB, ADGRL2, FYB1, PCDH7, ANKRD2, SVEP1, NCAM1, CKMT2, FAM110B, RORA, AOAH, ANO6, MAOB, FLT1, ERG, CFAP61, MAP3K20, IL1RAP, METTL25, AQP7, PATJ, PTPRM, PPP2R3A, CARMIL1, PLIN5, RIPOR3, ITGA1, TENT5A, ATP2A2, RABGAP1L, MME, EGFL7, SLC4A3, MARK1, CAMK4, FRMD4B, BMP2K, RBMS3, CAPS2, NEO1, PRKCI, POPDC2, KLHL7, RHOBTB3, QKI, RASAL2, NOX4, SREBF1, EMILIN2, NDUFS1, FGF14, TNFRSF19, SPATA6, ADAMTSL1, PTPRT, MYOM2, ITGA8, CHPT1, BCR, ROR2, SYK, CD86, CNKSR3, LRRTM3, AGFG1, DENND1B, GRAMD1B, LPAR1, KIFAP3, CENPE, EGR1, ATP10A, PZP, LTBP1, MOGAT1, HYDIN, CENPF, GPT2, IRAG1, TET3, LDLR, EYA4, MYBPC3, RGS5, SBNO2, PALMD, PID1, LDB2, SLC25A12, YBX3, CD44, ECHDC2, CDK14, ARHGAP20, CDH4, ANLN, SORBS1, ABCC9, DCP1B, ZNF780B, ALPK2, NSD2, SMYD1, MGST3, PTPRE, SYNPO2, EEPD1, RBM47, TPK1, FSD2, SRGAP2, SGK2, STAT3, SOX6, ABCA10, MYH7, TBX1, PRICKLE2, BNC2, ERRFI1, CASQ2, CLEC7A, POSTN, TRPM3, LAPTM4B, LAMB1, AR, IL16, SVIL, BCO2, MEGF9, CADM2, IL7, LCLAT1, NTRK2, SLC12A2, TDRD3, EFEMP1, EPGN, KBTBD12, KIAA1549, ARID5B, CRY2, PTPRJ, NFKBIZ, TNIK, ACVR1C, MEIS1, HEG1, SPARC, LARP4, PALD1, PKIA, TFDP2, LNPEP, SHROOM4, NDUFS4, CALCRL, DIPK2B, CLIP4, MDH1, MS4A4E, SYNE1, ZEB1, MFSD1, AP2A2, HNMT, KCNIP1, EMP1, GRIP1, PDE7A, EBF1, BRCA2, CPNE5, PPARG, TLL1, TIAM1, BTNL9, VPS13A, MAP2K1, SHROOM3, WNK2, AKAP13, PRKCD, MSLN, SLC2A9, NALF1, LDLRAD3, PTK2B, TMEM120B, LRRFIP2, GRIK2, PPP2R1B, SGPP2, MAST2, AQP1, MAPRE2, FBN1, SLC25A16, FBXL13, BTRC, PDE3B, LRRK2, SMAP2, ST6GALNAC3, IRAK1BP1, NPL, ITIH5, DIP2C, XKR4, AP1S3, FRMD3, DOCK8, MYRF, MYOM3, NR4A3, FABP3, RIPOR2, ROCK2, CATSPERB, MAP3K8, PIK3R5, COL5A3, PFKFB1, SRGAP2C, FHIT, IL1RAPL2, STAB1, CLMP, SLIT3, NEK7, ATP2B1, FRK, TIMP1, SAMHD1, PHLDB1, ZNF608, BCL2, OXCT1, CHP1, CLSTN2, MYRIP, FASTKD1, RASA3, SLC38A11, NPAS3, MITF, STAT4, PPP1R14C, IKZF1, APCDD1, BNIP3L, MYO5A, LMCD1, PGM1, COL15A1, IQGAP2, ABI3BP, COL8A1, DSTN, ARIH2, MYO1F, HADH, PPARGC1A, CYRIA, MAOA, CMTM8, PDZRN3, NR4A2, GLUL, KIF14, SOX5, CA12, IQCJ-SCHIP1, E2F3, SLC27A6, LAMA4, SLC9C1, PLPP7, DST, SLC7A8, SAMD3, APBB2, NOS1AP, KIF21A, TNNI3K, CACNB2, NR6A1, GUCY1A1, TEAD1, DENND5B, RBFOX1, ZCCHC2, TENM4, PDGFD, LAMA3, C8orf34, BACH2, TMEM116, PDXK, BANK1, GNG2, ME1, GAS7, PLCL1, LNX1, FASN, NAV3, MLXIPL, ACSL1, CDH2, PTPRK, ASB15, MANBA, GRIP2, C7, CIDEC, PARM1, PLXNA2, GAREM1, CACNA2D3, PTPN3, ZC3HAV1, USP53, FILIP1, LTBP2, BNC1, GLRX, CACNA1C, ANXA3, PPM1K, NCAPD2, BLM, ERBB4, PREX1, SMAD1, TSPAN3, PPTC7, MYOM1, FLI1, CDK17, KNTC1, SLC7A6, SNX24, RNF24, SPON1, VEGFA, SLC25A4, LVRN, POLQ, ZNF827, IGF2BP2, PHACTR1, SERPING1, ITSN1, DGAT2, ABHD2, LRRC2, F3, RFX8, ACSM3, PDLIM5, SLC2A3, NOSTRIN, CALD1, BICDL1, TNFSF14, COL4A2, AAK1, GRAPL, GDPD5, CD59, PREX2, EPB41L1, STK39, NBEAL1, PDK4, GATA6, NWD2, MYO18B, RCAN1, BRIP1, NNMT, KANK1, WDPCP, HSPG2, ADGRD1, CRIM1, ZBTB7C, SLC1A3, OGA, NOTCH4, TIMP3, MEST, THSD7A, COL6A3, RARRES1, ETFDH, SGO2, TBX5, CDC14A, DOCK9, TNFAIP8, SMYD2, MYOZ2, DHRS3, TFPI, DCUN1D2, WIPI1, STRADB, VCAN, PBX1, G0S2, ARHGAP18, AIFM2, CARD11, MSRB3, PGD, CHCHD3, DIAPH3, COL6A1, UBE2H, PYGB, CALB2, FRMD6, MAPK10, TMEM71, PTEN, ZNF462, GRIN2A, SRGAP3, FBN2, MDFIC, TRHDE, CHL1, SKAP2, TBX20, LONRF2, EBF2, HADHA, HOMER1, IL18, BTD, GBE1, INPP5D, CEP152, CPM, ELOVL5, TOGARAM2, C19orf12, UPK3B, VAV1, GALNT18, PRKCB, CDC42BPA, AQP7B, NAMPT, RASGEF1C, CCDC85A, MYL3, ADGRF5, UGP2, RHPN2, MAP4, TMOD1, GJA1, DYSF, PSD3, ITGA4, ARHGAP24, SDHA, RFTN1, TCF4, STXBP6, STK10, DAPK1, CSDE1, CKM, SIPA1L1, AK4, ANKS1B, RESF1, PIP5K1B, AFG1L, CRLS1, NEDD9, COL5A2, DRC8, PTPN13, SPTLC2, CKAP5, NID1, PRXL2A, ZDHHC14, PALLD, DACH1, MFN2, OSBPL1A, DES, FOCAD, DAPK2, SLC5A1, ALCAM, CYP2J2, NIPSNAP2, PDE1A, RAPGEF5, VAPA, WDFY4, MROH7, EPHA3, LDB3, GABRE, TRIM63, ACACA, IL7R, ST3GAL5, ADPRHL1, ACOT11, DDX60L, PMEPA1, PTPRC, HACD2, EGFLAM, CSRP3, GPC6, FSTL1, FHOD3, CSDC2, PLCXD3, TBCD, CTTNBP2, FOSB, PLAAT3, HPSE2, TRPC1, LCP2, EMCN, RALGPS1, CD55, WWTR1, OGDH, CMYA5, RALGAPA2, CLMN, DDR2, MAGI1, CCDC88A, NT5DC1, PDE1C
